Paper: PMC8175456
Source: Rummagene, which extracts columns of genes from supplementary tables. Genes are given as human symbols even where the study used another organism, and not in the table's order.

Column: 41419_2021_3848_MOESM2_ESM.docx-0-Antibody
Caption: cells of KO mice compared with those of WT mice (Fig. 7a and Table **S3**)  Supplementary Tables
Genes (8): GAPDH, GLI1, CDK2, NPPC, PCNA, SGPL1, NPR2, TCEAL1
